Gene lists read by software from the paper's tables and supplementary files (Rummagene). Names were converted to human gene symbols, whatever the organism studied; row order is not kept.

Genes (8): NRAS, IGH, HRAS, KRAS, SH3PXD2A, BRAF, FLT3, TP53
Column: bcj201233a.nxml--Genetic_alteration

Paper: PMC3432486
